Paper: PMC9795807
Gene lists read by software from the paper's tables and supplementary files (Rummagene). Names were converted to human gene symbols, whatever the organism studied; row order is not kept.

Column: mmc12.xlsx-SUMMARY_OF_GENE_INTERACTORS-Significantly_enriched_in_SARS-CoV-2-RBD_pulldown_GENE_name; mmc12.xlsx-SUMMARY_OF_GENE_INTERACTORS-Unnamed_4
Caption: Supplementary Table S2
Genes (88): ADSL, AGTRAP, ALG6, ARF4, ATP1A1, ATP1B3, ATP2A2, B2M, BSG, CAPN1, CCT7, CCT8, CD63, CD81, CD99, CD99L2, CEMIP2, DDX17, DNAJC10, EIF3L, EIF3M, EIF5A, EIF5AL1, EMC1, ENPP1, EPB41L3, EPHA7, ERLIN1, ERLIN2, ERP44, GPC4, GTF2I, HLA-A, HLA-B, HSPA4, HYOU1, ITGA2, LDLR, NAPA, PDCD6IP, PDIA6, PRNP, PTK7, RAB10, RAB2A, RAB2B, RAB4B, RAB5C, RCC2, RHOA, RHOC, RPL18, RPL23, RPL24, RPS27, RPS3A, RPS6, RTCB, SCARB1, SEC22B, SEC61B, SEPTIN7, SF1, SF3B3, SFPQ, SLC16A10, SLC16A2, SLC1A5, SLC25A4, SLC25A5, SLC25A6, SLC29A1, SLC39A10, SLC44A1, SLC44A2, SLC7A5, SRRM2, STX12, STXBP3, SYNCRIP, TCEAL4, TGFBR3, TMED2, TMX4, TPP1, ULBP2, WDR26, YIPF2

Column: mmc12.xlsx-SUMMARY_OF_GENE_INTERACTORS-Unnamed_13
Caption: Supplementary Table S2
Genes (13): SLC7A5, SRRM2, STX12, STXBP3, SYNCRIP, TCEAL4, TGFBR3, TMED2, TMX4, TPP1, ULBP2, WDR26, YIPF2

Column: mmc11.xlsx-noRDB__ACE2-MOCK-Gene_names; mmc11.xlsx-RDB__ACE2-MOCK-Gene_names
Caption: Supplementary Table S1
Genes (479): AAMP, ACAT1, ACE2, ACLY, ACO2, ADAM10, ADAM9, ADSL, AGTRAP, AHCY, AIFM1, AK2, ALCAM, ALDH18A1, ALDOA, ALG6, ALOX12B, ANP32A, ANXA1, ANXA5, ANXA6, APMAP, APOC3, ARF4, ARG1, ARHGDIA, ATP1A1, ATP1B1, ATP1B3, ATP2A2, ATP5F1A, ATP5F1B, AZGP1, B2M, BAIAP2, BAIAP2L1, BCAM, BCAP31, BLMH, BRI3BP, BSG, C1QBP, CADM4, CALML5, CALR, CALU, CANX, CAPN1, CAPN7, CAPRIN1, CASP14, CAT, CBX3, CCT2, CCT3, CCT4, CCT5, CCT6A, CCT7, CCT8, CD151, CD276, CD46, CD47, CD58, CD63, CD81, CD9, CD99, CD99L2, CDSN, CEMIP2, CHP1, CKAP4, CKB, CLPTM1, CLTC, CMTM7, CNIH4, CNP, COL1A1, COL1A2, COLEC12, COPB2, COPS3, CS, CSE1L, CST6, CSTA, CTNNB1, CTSD, CTU2, CXADR, CYB5R3, CYP51A1, DAD1, DARS1, DBN1, DCD, DCTPP1, DDB1, DDOST, DDX17, DHCR7, DHX9, DIAPH3, DNAH5, DNAJB11, DNAJC10, DSC1, DSC3, DSG1, DSG2, DSP, EBP, ECM1, EEF1B2, EEF1D, EEF1G, EEF2, EIF2S1, EIF3A, EIF3B, EIF3E, EIF3G, EIF3I, EIF3L, EIF3M, EIF4A3, EIF6, EMC1, EMD, ENO1, ENPP1, EPB41L3, EPHA7, EPRS1, ERO1A, ERP29, ERP44, ETFA, EWSR1, EZR, F11R, FABP5, FAM234A, FASN, FIS1, FKBP10, FKBP4, FLNA, FMR1, G3BP1, GANAB, GAPDH, GDI2, GGCT, GMPPA, GMPPB, GNA13, GNAI3, GNG5, GOT2, GPC4, GRN, GSDMA, GSTP1, GTF2I, GTSE1, H4C1, HACD3, HAL, HLA-A, HLA-B, HLA-C, HLA-G, HM13, HMOX2, HNRNPA2B1, HNRNPA3, HNRNPAB, HNRNPD, HNRNPDL, HNRNPH1, HNRNPH3, HNRNPK, HNRNPM, HNRNPU, HPRT1, HSD17B4, HSP90AA1, HSP90AB1, HSP90B1, HSPA4, HSPA5, HSPA8, HSPA9, HSPB1, HSPD1, HSPE1, HYOU1, IGF2R, IGSF8, ILF2, IMPDH2, IRS4, ITGA2, ITGA5, ITGB1, IVL, JAGN1, JAM3, JUP, KATNAL2, KPLCE, KPNB1, KPRP, KRT18, KRT19, LAMP1, LAMP2, LDHA, LDHB, LDLR, LETM1, LGALS7, LHFPL2, LMAN1, LMNA, LRPPRC, LRRC59, LSR, LTBR, LYN, LYZ, MARCKS, MARCKSL1, MCAM, MCM3, MDH2, MPG, MPZL1, MTHFD1, MTHFD1L, MXRA7, MYH9, MYL1, NACA, NAPA, NASP, NCAM1, NCCRP1, NECTIN2, NPM1, NRP1, NUCLEOLIN, OCLN, P4HB, PA2G4, PACSIN1, PAICS, PARP1, PCBP1, PCLAF, PCMT1, PDCD6IP, PDHA1, PDHB, PDIA3, PDIA4, PDIA6, PGK1, PGRMC1, PGRMC2, PHB1, PHB2, PHGDH, PIP, PKM, PKP1, PLCXD3, PLEC, PLS3, PLXNA1, PLXNB2, POF1B, PPA2, PPIA, PPIB, PPP2R1A, PRC1, PRDX1, PRDX2, PRDX3, PRDX4, PRKCSH, PRKDC, PRNP, PRSS3, PSMA3, PSMA5, PSMA6, PSMB1, PSMB2, PSMB5, PSMB6, PSMC1, PSMC2, PTBP1, PTGFRN, PTK7, PTMA, PTPRF, PVR, RAB10, RAB13, RAB14, RAB1A, RAB1B, RAB21, RAB35, RAB5C, RAB7A, RACK1, RAN, RANBP1, RARS1, RBBP4, RBM8A, RCC1, RCC2, RCN1, RPL11, RPL13, RPL14, RPL15, RPL18, RPL19, RPL23, RPL24, RPL29, RPL34, RPL4, RPL6, RPL7, RPL7A, RPL8, RPL9, RPN1, RPN2, RPS10, RPS11, RPS13, RPS14, RPS16, RPS18, RPS23, RPS27, RPS3, RPS3A, RPS6, RPS7, RPS8, RPS9, RPSA, RRAS2, RTCB, S100A14, S100A16, S100A8, S100A9, SBSN, SCAMP1, SCAMP2, SCAMP3, SCARB1, SCARB2, SDF2L1, SEC11A, SEC22B, SEC61B, SEMG1, SERBP1, SERPINB12, SERPINH1, SF1, SF3B3, SFN, SFPQ, SFT2D2, SHROOM3, SLC16A1, SLC16A10, SLC16A2, SLC19A1, SLC1A5, SLC25A11, SLC25A3, SLC29A1, SLC35F2, SLC39A10, SLC39A14, SLC39A6, SLC3A2, SLC44A1, SLC44A2, SLC5A6, SLC6A15, SLC7A1, SLC7A5, SMPDL3B, SND1, SRPRB, SRRM2, SRSF1, SSB, SSBP1, STIP1, STT3A, STX12, STX4, STXBP3, SUMF2, SYNCRIP, SYPL1, TAGLN2, TCEAL4, TCP1, TECR, TFRC, TGFBR3, TGM1, TGM3, TIMM50, TKT, TMED2, TMED9, TMEM109, TMEM160, TMEM33, TMEM43, TMPO, TMX1, TMX4, TNPO1, TPI1, TPM3, TPP1, TRAP1, TRIM21, TRIM28, TSPAN6, TTN, TUFM, TXN, TXNDC5, UBA1, UCHL3, UGGT1, ULBP2, ULBP3, VAMP7, VARS1, VCL, VCP, VDAC2, VIM, WDR26, XRCC5, XRCC6, YBX1, YIPF2, YWHAB, YWHAE, YWHAG, YWHAH, YWHAQ, YWHAZ, ZMPSTE24
